Source: Rummagene, which extracts columns of genes from supplementary tables. Genes are given as human symbols even where the study used another organism, and not in the table's order.

Genes (15): ACAD9 CS MT-CO1 NDUFA9 NDUFS1 NDUFS2 NDUFS3 NDUFS4 NDUFS5 NDUFV1 NDUFV2 SDHA TOMM20 UQCRC2 UQCRFS1
Column: main.nxml--Target
Caption: for 1 h and incubated with primary antibody overnight in agitation at 4 °C (**Table 2**)  Antibodies used in this studyACAD9ActinCSCOX1NDUFA9NDUFS1NDUFS2NDUFS3NDUFS4NDUFS5NDUFV1NDUFV2SDHATOM20UQCRC2UQCRFS1VDACAnti-MouseAnti-Rabbit

Paper: PMC10767280
